Paper: PMC12498537
Gene lists read by software from the paper's tables and supplementary files (Rummagene). Names were converted to human gene symbols, whatever the organism studied; row order is not kept.

Column: KRNB_A_2569192_SM1642.docx-4-MAP3K7CL
Genes (129): AATF ACP6 ADAM8 AFAP1 AK3 ANLN ANXA1 AP1S1 ARK2N ARPC3 ATM ATOX1 B4GALT1 BABAM2 BCL2L2-PABPN1 BEX3 BHLHE40 BPHL C10orf67 CARMIL1 CASC3 CC2D2A CCDC3 CDK4 CFAP47 CFC1 CFC1B CTAG1A CTAG1B CTAGE15 CTAGE6 CYRIB DMAC2L EIF4A2 EPGN EPOP EVI5 EXD2 FOXE1 FSIP1 G6PC2 GALNS GLUD2 GRPEL2 HECTD2 HOXC5 HSD11B1L IER3 IQCK IRAG2 ISCA1 KIF22 KIF2C KRTAP4-2 LAMB3 LCMT2 LITAF MRPL41 MSRB3 MYLK4 NME4 NPM1 NR4A1 NYAP2 OLFM2 OSTM1 P2RY1 P2RY10 PABPN1 PATL2 PCDHB4 PCGF3 POLR1C PPP1R14B PPP1R18 PPP2R3C PSD3 PSMG4 PTDSS1 R3HDM1 RAB11FIP2 RAB31 RAP2A RBFOX2 RECQL RHOU RRAGA SACM1L SCARB1 SELENOT SGO2 SHC2 SKAP1 SKP2 SLC25A28 SLCO1B3 SMG7 SOD3 SPACA9 SPRYD4 STK32A SULT4A1 SURF1 TAF13 TMED2 TMEM184B TMEM35B TXNDC2 USP13 VAPB YBX1 ZBTB47 ZFP69B ZNF107 ZNF253 ZNF268 ZNF30 ZNF302 ZNF395 ZNF479 ZNF488 ZNF616 ZNF676 ZNF728 ZNF737 ZNF772 ZNF791 ZNF792 ZNF98

Column: KRNB_A_2569192_SM1642.docx-4-NACC1
Genes (131): AADACL4 AGO3 AIP ANKRD39 APIP APP ARHGAP32 ARHGEF6 ATP5PB AXIN2 BAIAP2L1 BCKDHB BEST1 C2orf69 C2orf80 CARM1 CBY1 CCT8L2 CD69 CDC5L CERS2 CHPF COX7B CYP1B1 DDAH1 DDX17 DNAJC5B DOC2A DOK5 EEPD1 EIF4E ENY2 FAM20B FBXO34 FETUB FFAR3 FITM2 GABARAP GATA6 GINS4 GLUD1 GPR12 GPR15 H2BC21 H4C14 H4C15 HDIP1 HES1 HLA-DQA1 IDO2 IFNW1 IGF2R IGLON5 IQGAP1 ITFG1 ITGB1 KLHL42 KRT74 KRTAP5-1 KRTAP5-4 LDHB LIAT1 LRRC7 LRRC8B MBP MCUR1 MLIP MMD MRPS6 MTHFD2 MYCN NECTIN4 NHLH1 NIPAL3 NKIRAS1 NPPB NUP160 OTC PALM3 PARP9 PCDHB3 PDCD10 PDCD1LG2 PEBP1 PIK3C2A PRR3 PTP4A3 RABAC1 RABIF RAP2B RBPJ REL RETSAT RFX6 RIT2 RNASEL SACK1F SEPTIN11 SLC17A2 SLC1A2 SLC37A4 SLCO2B1 SMAP2 SPO11 STC1 STOM SUCO TBCB TEAD1 TFEB TFPI2 THAP4 TM9SF1 TMEM154 TMEM38A TXN2 UBA2 UNG ZDHHC15 ZMPSTE24 ZNF416 ZNF492 ZNF558 ZNF582 ZNF639 ZNF677 ZNF696 ZNF705B ZNF705D ZNF821 ZNF99

Column: KRNB_A_2569192_SM1642.docx-4-G3BP2
Genes (131): ACHE AMZ2 AP4S1 APCDD1 ARPP21 ATP8B3 BLCAP C9orf43 CALU CBX3 CC2D1B CCDC121 CCN2 CIAO1 CILP CKAP2 CLEC4D CLEC4M CMKLR1 CST3 CYP4V2 DBF4B DDIT4L DEPTOR DHX15 DIPK2A DUSP5 EFNA2 EMC10 ENAH ERMN FBXO11 FHL2 FOXL2NB FSHB FUCA1 GARIN5B GOLGA8J GOSR2 GPR31 HECTD3 HPS1 INTS11 KCNK13 KLHL8 LIX1L LRFN2 LRRC63 MAT1A MEMO1 MFSD11 MLF2 MLLT10 MOB1B MORN4 MPL MTURN MYADM MYF6 MYLIP NABP1 NCAM1 NETO1 NHLRC3 NRP2 NUP214 ORC6 OSTC PARM1 PAX8 PBRM1 PDZD9 PHPT1 PLEKHH1 PLEKHO2 PLP2 PLPP1 POLR3B POP5 PROSER2 PRR15L PSEN2 PTCH2 PTPRA RAB3A RIMKLB RSL24D1 SATB2 SEC61B SERINC5 SGPP1 SLC25A36 SLC25A43 SNX30 SPRY2 SSR3 TAF4 TBX22 TET2 TKFC TM4SF1 TMC7 TMEM128 TMEM179B TMEM26 TP53INP1 TP53TG3 TP53TG3B TP53TG3C TP53TG3D TSN TTPAL UBE2E3 UBE2NL UBXN10 URI1 USP45 VAPA WDR6 XG ZIK1 ZMAT3 ZNF117 ZNF267 ZNF565 ZNF578 ZNF675 ZNF697 ZNF763 ZNF780B ZSCAN22

Column: KRNB_A_2569192_SM1642.docx-4-ZNF672
Genes (116): ABRAXAS2 ADAMTS20 ANGEL2 AP1G1 ARID2 ASCC1 BLZF1 BMP2K BOP1 C9orf72 CCSAP CD2BP2 CLHC1 CLK3 COA7 COX17 COX4I1 CRCP CXXC1 DAG1 DIMT1 DIRAS3 DLG1 EDA2R EFNA1 EIF2AK1 ENPEP ETV5 F8A1 F8A2 F8A3 FAM20C FAXDC2 FCMR FKRP FOXD4L3 FOXD4L6 FOXP1 FUNDC2 GATAD2A GOLGA8H GOLGA8K GOLGA8M GOLGA8N GOLGA8O GOLGA8R GPALPP1 HES7 HNRNPA1 HS6ST2 ING5 INSM1 LRRC45 MAGEA11 MAP1LC3B MAP3K8 MAPK4 MAX MICOS10 MTMR12 MVB12A NT5E PAK5 PDYN PIGM PIM1 PLCL1 PM20D2 PNRC2 POLR2C PPP2R5C PRPF38A RAB33B RAB3B RAD54B RAPGEF2 RASSF3 RCAN2 RD3 RFTN2 RNPC3 RPSA2 SEC22C SEH1L SH3TC2 SLC22A15 SLC25A30 SLC28A1 SLC2A12 SLC39A2 SPIN1 ST3GAL3 TADA2B TAL1 TBK1 TCF7 TMEM52B TMEM62 TMEM64 TNFRSF9 TRMT13 UBL3 VAMP3 VPS52 WNT5A ZNF141 ZNF486 ZNF544 ZNF587B ZNF596 ZNF627 ZNF667 ZNF77 ZNF835 ZNF845 ZSCAN23

Column: KRNB_A_2569192_SM1642.docx-5-ZNF148
Genes (47): AK4 ANKRD23 APP ARL5B BCL2L2-PABPN1 CACNA2D2 CADM1 CDC42SE1 CDON CENPO CERS2 CLCN3 CTC1 CYP1B1 GABARAP GATAD1 GXYLT1 HAVCR1 INO80D KIF2C KPNB1 LAMC1 LIMD1 LITAF MAPKAPK5 MZT1 NDUFV3 PABPN1 PEBP1 PLEKHA8 PTCH2 PTPN14 PTPRF RBFOX2 RBM28 RBMS2 RETSAT RPL14 SCNM1 SERINC5 SLC30A7 THSD4 UCK2 XRCC3 ZBTB7A ZMYND11 ZNF791

Column: KRNB_A_2569192_SM1642.docx-6-LAMC1
Genes (52): AK4 APIP APP ARL5B CACNA2D2 CADM1 CDC42SE1 CDON CEP19 CERS2 CLCN3 CTC1 CYP1B1 EFNA1 GABARAP GATAD1 GXYLT1 HAVCR1 INO80D KIF2C KPNB1 LIMD1 LITAF LRRC45 MAPKAPK5 MZT1 NDUFV3 NPM1 P2RY1 PEBP1 PLEKHA8 PTCH2 PTPN14 PTPRF RBM28 RBMS2 RIPK4 RPL14 SCNM1 SDR42E1 SEPHS1 SERINC5 SLC30A7 TAF13 THSD4 UCK2 XRCC3 ZBTB7A ZMYND11 ZNF148 ZNF791 ZNF91

Column: KRNB_A_2569192_SM1642.docx-7-KIF2C
Genes (9): APP CERS2 CYP1B1 GABARAP LITAF PEBP1 PTCH2 SERINC5 ZNF791

Column: KRNB_A_2569192_SM1637.xlsx-search_result-Target_genes
Genes (53): AK4 APIP APP ARL5B CACNA2D2 CADM1 CDC42SE1 CDON CEP19 CERS2 CLCN3 CTC1 CYP1B1 EFNA1 GABARAP GATAD1 GXYLT1 HAVCR1 INO80D KIF2C KPNB1 LAMC1 LIMD1 LITAF LRRC45 MAPKAPK5 MZT1 NDUFV3 NPM1 P2RY1 PEBP1 PLEKHA8 PTCH2 PTPN14 PTPRF RBM28 RBMS2 RIPK4 RPL14 SCNM1 SDR42E1 SEPHS1 SERINC5 SLC30A7 TAF13 THSD4 UCK2 XRCC3 ZBTB7A ZMYND11 ZNF148 ZNF791 ZNF91

Column: KRNB_A_2569192_SM1635.xlsx-Sheet1-10_common_elements_in_miRTarBase_targetscan_and_mirwalk
Genes (10): APP CERS2 CYP1B1 GABARAP KIF2C LITAF PEBP1 PTCH2 SERINC5 ZNF791

Column: KRNB_A_2569192_SM1634.xlsx-Cumulative_score_-0_2-Target_genes
Genes (130): AATF ACP6 ADAM8 AFAP1 AK3 ANLN ANXA1 AP1S1 ARK2N ARPC3 ATM ATOX1 B4GALT1 BABAM2 BCL2L2-PABPN1 BEX3 BHLHE40 BPHL C10orf67 CARMIL1 CASC3 CC2D2A CCDC3 CDK4 CFAP47 CFC1 CFC1B CTAG1A CTAG1B CTAGE15 CTAGE6 CYRIB DMAC2L EIF4A2 EPGN EPOP EVI5 EXD2 FOXE1 FSIP1 G6PC2 GALNS GLUD2 GRPEL2 HECTD2 HOXC5 HSD11B1L IER3 IQCK IRAG2 ISCA1 KIF22 KIF2C KRTAP4-2 LAMB3 LCMT2 LITAF MAP3K7CL MRPL41 MSRB3 MYLK4 NME4 NPM1 NR4A1 NYAP2 OLFM2 OSTM1 P2RY1 P2RY10 PABPN1 PATL2 PCDHB4 PCGF3 POLR1C PPP1R14B PPP1R18 PPP2R3C PSD3 PSMG4 PTDSS1 R3HDM1 RAB11FIP2 RAB31 RAP2A RBFOX2 RECQL RHOU RRAGA SACM1L SCARB1 SELENOT SGO2 SHC2 SKAP1 SKP2 SLC25A28 SLCO1B3 SMG7 SOD3 SPACA9 SPRYD4 STK32A SULT4A1 SURF1 TAF13 TMED2 TMEM184B TMEM35B TXNDC2 USP13 VAPB YBX1 ZBTB47 ZFP69B ZNF107 ZNF253 ZNF268 ZNF30 ZNF302 ZNF395 ZNF479 ZNF488 ZNF616 ZNF676 ZNF728 ZNF737 ZNF772 ZNF791 ZNF792 ZNF98

Column: KRNB_A_2569192_SM1634.xlsx-Cumulative_score_-0_2-Unnamed_1
Genes (132): AADACL4 AGO3 AIP ANKRD39 APIP APP ARHGAP32 ARHGEF6 ATP5PB AXIN2 BAIAP2L1 BCKDHB BEST1 C2orf69 C2orf80 CARM1 CBY1 CCT8L2 CD69 CDC5L CERS2 CHPF COX7B CYP1B1 DDAH1 DDX17 DNAJC5B DOC2A DOK5 EEPD1 EIF4E ENY2 FAM20B FBXO34 FETUB FFAR3 FITM2 GABARAP GATA6 GINS4 GLUD1 GPR12 GPR15 H2BC21 H4C14 H4C15 HDIP1 HES1 HLA-DQA1 IDO2 IFNW1 IGF2R IGLON5 IQGAP1 ITFG1 ITGB1 KLHL42 KRT74 KRTAP5-1 KRTAP5-4 LDHB LIAT1 LRRC7 LRRC8B MBP MCUR1 MLIP MMD MRPS6 MTHFD2 MYCN NACC1 NECTIN4 NHLH1 NIPAL3 NKIRAS1 NPPB NUP160 OTC PALM3 PARP9 PCDHB3 PDCD10 PDCD1LG2 PEBP1 PIK3C2A PRR3 PTP4A3 RABAC1 RABIF RAP2B RBPJ REL RETSAT RFX6 RIT2 RNASEL SACK1F SEPTIN11 SLC17A2 SLC1A2 SLC37A4 SLCO2B1 SMAP2 SPO11 STC1 STOM SUCO TBCB TEAD1 TFEB TFPI2 THAP4 TM9SF1 TMEM154 TMEM38A TXN2 UBA2 UNG ZDHHC15 ZMPSTE24 ZNF416 ZNF492 ZNF558 ZNF582 ZNF639 ZNF677 ZNF696 ZNF705B ZNF705D ZNF821 ZNF99

Column: KRNB_A_2569192_SM1634.xlsx-Cumulative_score_-0_2-Unnamed_2
Genes (132): ACHE AMZ2 AP4S1 APCDD1 ARPP21 ATP8B3 BLCAP C9orf43 CALU CBX3 CC2D1B CCDC121 CCN2 CIAO1 CILP CKAP2 CLEC4D CLEC4M CMKLR1 CST3 CYP4V2 DBF4B DDIT4L DEPTOR DHX15 DIPK2A DUSP5 EFNA2 EMC10 ENAH ERMN FBXO11 FHL2 FOXL2NB FSHB FUCA1 G3BP2 GARIN5B GOLGA8J GOSR2 GPR31 HECTD3 HPS1 INTS11 KCNK13 KLHL8 LIX1L LRFN2 LRRC63 MAT1A MEMO1 MFSD11 MLF2 MLLT10 MOB1B MORN4 MPL MTURN MYADM MYF6 MYLIP NABP1 NCAM1 NETO1 NHLRC3 NRP2 NUP214 ORC6 OSTC PARM1 PAX8 PBRM1 PDZD9 PHPT1 PLEKHH1 PLEKHO2 PLP2 PLPP1 POLR3B POP5 PROSER2 PRR15L PSEN2 PTCH2 PTPRA RAB3A RIMKLB RSL24D1 SATB2 SEC61B SERINC5 SGPP1 SLC25A36 SLC25A43 SNX30 SPRY2 SSR3 TAF4 TBX22 TET2 TKFC TM4SF1 TMC7 TMEM128 TMEM179B TMEM26 TP53INP1 TP53TG3 TP53TG3B TP53TG3C TP53TG3D TSN TTPAL UBE2E3 UBE2NL UBXN10 URI1 USP45 VAPA WDR6 XG ZIK1 ZMAT3 ZNF117 ZNF267 ZNF565 ZNF578 ZNF675 ZNF697 ZNF763 ZNF780B ZSCAN22

Column: KRNB_A_2569192_SM1634.xlsx-Cumulative_score_-0_2-Unnamed_3
Genes (117): ABRAXAS2 ADAMTS20 ANGEL2 AP1G1 ARID2 ASCC1 BLZF1 BMP2K BOP1 C9orf72 CCSAP CD2BP2 CLHC1 CLK3 COA7 COX17 COX4I1 CRCP CXXC1 DAG1 DIMT1 DIRAS3 DLG1 EDA2R EFNA1 EIF2AK1 ENPEP ETV5 F8A1 F8A2 F8A3 FAM20C FAXDC2 FCMR FKRP FOXD4L3 FOXD4L6 FOXP1 FUNDC2 GATAD2A GOLGA8H GOLGA8K GOLGA8M GOLGA8N GOLGA8O GOLGA8R GPALPP1 HES7 HNRNPA1 HS6ST2 ING5 INSM1 LRRC45 MAGEA11 MAP1LC3B MAP3K8 MAPK4 MAX MICOS10 MTMR12 MVB12A NT5E PAK5 PDYN PIGM PIM1 PLCL1 PM20D2 PNRC2 POLR2C PPP2R5C PRPF38A RAB33B RAB3B RAD54B RAPGEF2 RASSF3 RCAN2 RD3 RFTN2 RNPC3 RPSA2 SEC22C SEH1L SH3TC2 SLC22A15 SLC25A30 SLC28A1 SLC2A12 SLC39A2 SPIN1 ST3GAL3 TADA2B TAL1 TBK1 TCF7 TMEM52B TMEM62 TMEM64 TNFRSF9 TRMT13 UBL3 VAMP3 VPS52 WNT5A ZNF141 ZNF486 ZNF544 ZNF587B ZNF596 ZNF627 ZNF667 ZNF672 ZNF77 ZNF835 ZNF845 ZSCAN23

Column: KRNB_A_2569192_SM1630.xlsx-miRWalk_miRNA_Targets_validated-Target_genes
Genes (48): AK4 ANKRD23 APP ARL5B BCL2L2-PABPN1 CACNA2D2 CADM1 CDC42SE1 CDON CENPO CERS2 CLCN3 CTC1 CYP1B1 GABARAP GATAD1 GXYLT1 HAVCR1 INO80D KIF2C KPNB1 LAMC1 LIMD1 LITAF MAPKAPK5 MZT1 NDUFV3 PABPN1 PEBP1 PLEKHA8 PTCH2 PTPN14 PTPRF RBFOX2 RBM28 RBMS2 RETSAT RPL14 SCNM1 SERINC5 SLC30A7 THSD4 UCK2 XRCC3 ZBTB7A ZMYND11 ZNF148 ZNF791
